Paper: PMC6642361
Gene lists read by software from the paper's tables and supplementary files (Rummagene). Names were converted to human gene symbols, whatever the organism studied; row order is not kept.

Column: v1.xml-Table_2-Gene
Genes (8): TP53, IDH1, ARID1A, SMAD4, FGFR2, BAP1, PBRM1, KRAS

Column: v1.xml-Table_3-Unnamed_0
Genes (5): TP53, STK11, BAP1, FGFR2, SMAD4

Column: v1.xml-Table_4-Gene2
Genes (5): BAP1, KRAS, FGFR2, SMAD4, TP53
